Paper: PMC11637461
Source: Rummagene, which extracts columns of genes from supplementary tables. Genes are given as human symbols even where the study used another organism, and not in the table's order.

Column: elife-96150-supp1.docx-1-Gene
Genes (26): SAMD9, SETBP1, SAMD9L, GNB1, ASXL1, NFE2, ZRSR2, ASXL2, TET2, JAK2, STAG2, TP53, PHF6, IKZF1, SRSF2, KRAS, GATA2, SH2B3, CBL, SMC1A, PPM1D, BCORL1, U2AF1, BCOR, SF3B1, DNMT3A

Column: elife-96150-supp1.docx-2-Gene
Genes (35): SF3B1, CUX1, BCORL1, GNB1, ZRSR2, SRSF2, CBL, SMC3, CALR, GATA1, PPM1D, GNAS, FLT3, KIT, RAD21, JAK2, U2AF1, RUNX1, IDH2, ASXL1, SH2B3, CSF3R, TP53, STAG2, PHF6, IDH1, EZH2, TET2, ASXL2, SMC1A, BCOR, KRAS, KDM6A, SAMD9, DNMT3A
